Paper: PMC11586771
Source: Rummagene, which extracts columns of genes from supplementary tables. Genes are given as human symbols even where the study used another organism, and not in the table's order.

Column: Table_1.XLSX-DE-mRNAs-SOD1-DESeq2-p0_05-Unnamed_1
Genes (2131): A2M AASS ABCA13 ABCA3 ABCA5 ABCC10 ABCC4 ABCC9 ABCF2 ABHD2 ABI3BP ABLIM1 ACACB ACAD10 ACAD9 ACER2 ACKR3 ACKR5 ACRV1 ACTA2 ACTB ACYP1 ADAM12 ADAM19 ADAM20 ADAM21 ADAMTS2 ADAMTS7 ADAMTSL1 ADAR ADARB2 ADCY10 ADCYAP1 ADGRL2 ADM ADM2 ADPRM ADRA1A ADSL AEN AFAP1 AGO1 AHRR AHSA1 AIF1L AIMP2 AJUBA AKAP3 AKR1C2 AKR1E2 ALAD ALDOA ALDOC ALG10 ALG10B ALG13 ALKBH5 ALPK1 ALPK2 ALPL ALYREF AMDHD2 AMER2 AMH AMOT AMPH ANAPC7 ANG ANK1 ANKAR ANKFN1 ANKHD1-EIF4EBP3 ANKLE2 ANKRA2 ANKRD11 ANKRD18B ANKRD23 ANKRD37 ANKRD40 ANKRD49 ANKRD9 ANKS6 ANKZF1 ANLN ANTXR1 ANTXR2 ANXA5 AOC2 AOC3 AP1G2 AP3B2 AP3D1 AP4S1 AP5S1 AP5Z1 APH1B APLN APOE APOLD1 APOO ARAP1 ARAP3 ARFGEF3 ARHGAP11A ARHGAP24 ARHGAP29 ARHGAP36 ARHGAP39 ARHGAP4 ARHGAP8 ARHGEF17 ARHGEF19 ARHGEF2 ARHGEF40 ARL15 ARMC9 ARMCX1 ARMH1 ARPIN ARRB1 ARRDC1 ARRDC2 ARRDC3 ARSD ARSK ARSL ASB13 ASCL1 ASF1B ASGR1 ASL ASNS ASPM ASPSCR1 ATAD2 ATAD3A ATF2 ATF5 ATG10 ATG4D ATL2 ATOH8 ATP11A ATP11C ATP1B2 ATP6V0D2 ATP6V1B1 ATP6V1G2 ATRNL1 ATXN1 AUH AURKC AVEN B3GALT5 B3GALT6 B3GALT9 BACC1 BBC3 BCAR3 BCKDHA BDH1 BDNF BEND7 BHLHE40 BHLHE41 BICD1 BIRC5 BLACAT1 BLM BLVRB BMF BMP7 BMPER BNC1 BNIP3 BOC BPHL BRCA1 BRCA2 BRI3BP BRINP2 BRIP1 BRME1 BRPF3 BSDC1 BTBD17 BTBD19 BTBD8 BTD BTG1 BTG3 BTLA BUB1B C11orf87 C16orf89 C18orf54 C19orf12 C1QL1 C1QTNF12 C1S C1orf162 C1orf198 C1orf226 C1orf52 C1orf54 C2 C21orf58 C2orf68 C2orf69 C2orf81 C3orf52 C3orf62 C3orf70 C4orf33 C4orf50 C5orf34 C6orf118 C6orf52 C9orf72 CA14 CABLES1 CACNG4 CALCR CALHM5 CAMK1G CAMK4 CAMLG CAPN1 CAPS2 CARD9 CARMIL1 CARNMT1 CASKIN2 CASP6 CASP8AP2 CASQ2 CAV2 CBFA2T3 CBS CBX2 CBX7 CC2D1B CCDC122 CCDC141 CCDC149 CCDC181 CCDC186 CCDC188 CCDC190 CCDC28A CCDC40 CCDC57 CCDC59 CCDC62 CCDC69 CCDC80 CCDC82 CCDC88B CCDC88C CCDC91 CCN2 CCNA2 CCNB1 CCNB1IP1 CCNB2 CCNG1 CCNG2 CCNI CCNJL CCNL1 CCNT1 CCP110 CCSAP CD226 CD247 CD276 CD8A CD9 CDC20 CDC25C CDC37L1 CDC42BPB CDC6 CDCA2 CDCA4 CDCA5 CDCA7L CDH1 CDH2 CDH3 CDH6 CDHR1 CDHR5 CDK1 CDK11A CDK2AP1 CDK6 CDKN2D CDR2 CEBPD CEBPZ CELSR2 CENPF CENPK CENPN CENPO CENPU CENPV CENPW CEP131 CEP164 CEP290 CEP44 CEP85L CERCAM CERT1 CFAP298-TCP10L CFAP44 CFAP70 CFAP92 CFAP97D1 CHAC1 CHAC2 CHAF1A CHDH CHEK1 CHFR CHKA CHN2 CHORDC1 CHPF CHRFAM7A CHRM2 CHRNA2 CHRNA7 CHRNB2 CHST9 CIART CIMAP3 CIMIP5 CIP2A CIRSR CKAP2L CKS2 CLCN7 CLEC4A CLGN CLIP1 CLIP3 CLK1 CLSPN CLUH CLVS1 CMTM3 CMTM7 CNOT4 CNOT6L CNPY1 CNTN3 COBL COL18A1 COL23A1 COL2A1 COL4A1 COL4A2 COL4A5 COL5A2 COL9A1 COL9A2 COLEC12 COMMD4 COMMD6 COPS2 COQ8A CORIN COTL1 COX7A2L COX7C CPHXL CPHXL2 CPNE3 CPSF1 CPVL CPXM2 CRB2 CREB3L4 CREB5 CREBRF CRELD1 CRHR1 CROCC CRTC3 CRY1 CRYAB CRYZL1 CSF1 CSGALNACT2 CSRP1 CTDSP1 CTDSPL2 CTNS CTPS1 CTSA CTSC CTTN CTXND1 CUEDC1 CUL4A CUX2 CWF19L2 CYB561 CYB5D2 CYB5R2 CYB5R3 CYBC1 CYLD CYP20A1 CYP27C1 CYP2D6 CYP4V2 CYP7B1 D2HGDH DACT1 DACT3 DAPK2 DARS2 DBNDD1 DBNL DBP DCAF4L1 DCHS1 DCUN1D3 DDB2 DDC DDIAS DDR2 DDX11 DDX47 DDX52 DEDD2 DELE1 DEMA1 DENND11 DENND1B DENND1C DENND6B DENR DEPDC1 DEPTOR DERA DGCR8 DHCR7 DHFR DHPS DHX37 DHX58 DIAPH2 DIAPH3 DIO3 DIRAS1 DIRAS2 DISC1 DLG4 DLGAP1 DLGAP5 DLK1 DLL1 DLX1 DLX2 DMGDH DNAH1 DNAH2 DNAJB1 DNAJB4 DNAJB9 DNAJC11 DNAJC12 DNAJC22 DNAJC27 DNASE1 DNASE2 DNER DNHD1 DOCK10 DOCK5 DOK3 DOK4 DOK5 DONSON DORIP1 DPP6 DPYSL4 DRAM1 DRAXIN DRC4 DRC8 DRD2 DSCAML1 DTD2 DTHD1 DTL DTWD1 DTWD2 DTX4 DUSP26 DUSP4 DUSP6 DYNC2I2 DYNLT2 DYRK3 DYSF E2F1 E2F7 EAPP EBP ECHDC2 EEF1A1 EEF1AKMT3 EEF1G EEPD1 EFNB2 EGFR EGR1 EIF1 EIF1B EIF2AK3 EIF3E EIF3L EIF4A2 EIF4B EIF4EBP1 EIF4G1 ELAC1 ELF2 ELFN2 ELMOD1 ELOA ELOVL6 ELOVL7 ELP5 EMC10 EME2 EMILIN3 EML3 EMSY ENO2 ENOSF1 ENOX2 ENPP4 ENPP5 ENTR1 EPHA2 EPHA5 EPHB2 EPM2AIP1 EPPK1 EPS8 ERGIC1 ERO1B ERP44 ERV3-1 ESCO2 ESPL1 ESRRG ESYT1 ETFDH ETV1 ETV4 ETV5 EVA1A EVC EXO1 EXOSC6 EYS F3 FAAH FAAP100 FAHD1 FAIM FAM111A FAM111B FAM135B FAM156B FAM162A FAM167A FAM187A FAM20C FAM221A FAM234A FAM47E FAM47E-STBD1 FANCA FANCD2 FANCI FARSA FASTKD1 FAU FBLN1 FBLN2 FBLN5 FBN2 FBN3 FBRSL1 FBXL18 FBXL6 FBXL7 FBXO33 FBXO43 FBXO8 FBXW7 FCHO2 FCHSD2 FDFT1 FEM1C FERRY3 FGF2 FGFR1 FGFR2 FIBP FITM1 FKBP4 FKRP FLCN FLNA FLRT3 FLVCR2 FMN1 FN1 FNDC10 FOXB1 FOXD4 FOXJ3 FOXM1 FOXO3 FOXO6 FOXRED2 FPGT-TNNI3K FRAS1 FRG1 FRMD8 FSAF1 FSCN2 FUT3 FUT5 FUT9 FXN FXYD2 FZD2 G0S2 G2E3 GAA GABBR2 GABPA GABRQ GADD45B GAL3ST1 GALK2 GALNT11 GALNTL6 GARIN5A GATD1 GBA1 GBX2 GCAT GCLM GCNT3 GDAP1L1 GDNF GEN1 GGA1 GID4 GINS2 GINS4 GJC1 GLB1L2 GLCE GLI2 GLI3 GLIS3 GLRA3 GLRX GLS2 GM2A GMPPB GNA11 GNA12 GNB3 GNG3 GNG7 GNL3L GNPDA2 GOLGA4 GOLGA5 GOLGA8B GOLGA8N GOLPH3L GOLT1B GOPC GP5 GP6 GPATCH4 GPC1 GPC4 GPC5 GPD2 GPR137C GPR15 GPR153 GPR161 GPR176 GPR22 GPR26 GPR50 GPR63 GPR85 GPRASP2 GPRASP3 GPRC5A GPRC5B GPRC5C GPRIN3 GPT2 GPX7 GPX8 GRB10 GREB1L GRIA2 GRIN2D GRM1 GRN GRSF1 GSDMB GTF2F1 GTF2H1 GTF2H3 GTF3C6 GTSE1 GUCA1B GUCY1B1 GYG2 GYPC H1-3 H2AC11 H2AC12 H2AC13 H2AC18 H2AC19 H2AC4 H2BC11 H2BC12 H2BC14 H2BC17 H2BC6 H2BC7 H2BC9 H3-3B H3-5 H3-7 H3C11 H3C13 H3C14 H3C15 H3C2 H3C4 H3C7 H3C8 H4C12 H4C14 H4C4 H4C8 H4C9 H6PD HACD3 HAPLN4 HASPIN HAVCR1 HAVCR2 HBP1 HCFC1 HCFC1R1 HCFC2 HDAC7 HEBP2 HERC2 HERC3 HES7 HEY1 HGSNAT HHAT HHIPL1 HIPK3 HIVEP2 HJURP HK2 HKDC1 HLA-E HLCS HMCN2 HMGA2 HMGB2 HMGCR HMGCS1 HMGXB4 HNRNPA1L2 HNRNPAB HNRNPH3 HOMER2 HOMEZ HOOK1 HOXB2 HOXB4 HOXB5 HOXC4 HPCA HPS5 HS1BP3 HS3ST3A1 HS3ST3B1 HSBP1L1 HSD17B14 HSD17B7 HSF2 HSP90AA1 HSP90AB1 HSPA1A HSPA2 HSPA6 HSPB1 HSPH1 HUNK HYCC2 HYDIN IAPP IARS1 ICAM5 ICOSLG IDI1 IER5L IFFO2 IFIT1 IFITM10 IFITM3 IFNGR1 IFT20 IGBP1 IGDCC4 IGF2BP1 IGF2BP3 IGF2R IGFBP3 IGFBP4 IGIP IGLON5 IGSF9B IKBIP IKZF1 IKZF5 IL12RB2 IL13RA1 ILDR2 ILF3 IMPG2 INAFM1 INAVA ING1 ING2 INKA2 INPPL1 INSIG1 INSYN2B INTS1 INTS14 INTS3 INVS IPO4 IPO9 IQCH IQCN IQGAP3 IQUB IRAK3 IRS4 IRX6 ISG20 ITGA6 ITIH4 ITPKB ITPRID2 ITPRIPL2 JAK3 JMJD4 JMJD6 JMY JPH4 JUN JUND KALRN KCNAB1 KCNC3 KCND1 KCND2 KCND3 KCNG1 KCNJ2 KCNJ6 KCNJ8 KCNMB3 KCTD15 KCTD16 KCTD20 KDELR1 KDM3A KEAP1 KHDRBS2 KHDRBS3 KHNYN KIAA1614 KIF11 KIF14 KIF15 KIF18B KIF1C KIF20A KIF23 KIF24 KIF2C KIF4A KIF7 KIFC1 KLF10 KLF15 KLF3 KLF9 KLHDC10 KLHDC8A KLHL14 KLHL24 KLHL28 KLHL32 KLRD1 KMT2E KMT5C KNL1 KPNA5 KYAT3 L2HGDH L3MBTL2 LACC1 LACTB2 LAMA1 LAMC1 LAMP1 LAMP3 LAMP5 LAMTOR5 LARP1 LCA5 LCP2 LCTL LDB3 LDLR LDLRAD3 LEF1 LEPR LEPROTL1 LETMD1 LGI4 LHX1 LIG4 LIMD1 LIMS1 LIMS2 LIN7A LINC02210-CRHR1 LINGO2 LIPA LMCD1 LMTK1 LNX2 LOX LOXL1 LPAR1 LPAR4 LPCAT4 LRBA LRIG1 LRP2 LRP2BP LRP4 LRP8 LRRC4 LRRC55 LRRC63 LRRC9 LRRFIP1 LRRTM2 LRRTM3 LSM11 LSMEM1 LSS LTA4H LURAP1L LVRN LY6G5B LY6G5C LYPD3 LYSMD1 LYSMD3 LZTFL1 LZTS1 LZTS3 MAB21L2 MAEA MAFG MANBA MAOA MAP3K13 MAP3K19 MAP4K4 MAP7D1 MAP7D3 MAP9 MAPK11 MAPK12 MAPK13 MAPK15 MAPKAPK3 MARCHF11 MARCHF3 MARS1 MATK MAU2 MAVS MBD3 MBD6 MBNL2 MBOAT1 MCF2L MCM10 MCM2 MCM3 MCM4 MCM5 MCUB MDC1 MDK MDM2 MED10 MED18 MED22 MED24 MED30 MELK METAP1D METRN METRNL METTL14 METTL2A MFAP2 MFGE8 MFSD12 MGAM MGAT4A MICALL1 MID1 MID2 MIF MINDY2 MIS18BP1 MISP MISP3 MKI67 MLLT1 MLLT3 MLLT6 MMP11 MMRN1 MMUT MOB3A MORC3 MOV10 MROH6 MRPL18 MRPL32 MRPL43 MRPL50 MRPL57 MRPS17 MRPS18A MSANTD2 MSH5 MSI1 MSMO1 MSRA MSRB3 MT-CO2 MT2A MTARC1 MTCH2 MTG1 MTHFD1L MTHFD2 MTMR10 MTTP MTUS2 MUC19 MUC20 MVP MXD1 MXRA5 MYADML2 MYBL2 MYBPC1 MYG1 MYH10 MYH9 MYL12A MYL5 MYLIP MYLK MYNN MYO10 MYO1E MYO5C MYRIP N4BP2L1 NAA25 NAA40 NACA NACC1 NACC2 NAF1 NAGLU NAIP NAMPT NASP NAV1 NAXE NBAS NBEAL2 NBPF14 NCAM2 NCAN NCAPG2 NCAPH NCEH1 NCKAP1L NCLN NCOA5 NDRG1 NDST1 NDUFB4 NEFM NEIL1 NEIL2 NEK8 NEO1 NES NETO2 NEUROD2 NFATC3 NFIL3 NFRKB NFXL1 NGDN NHSL1 NHSL2 NIBAN1 NICN1 NIM1K NIPAL3 NIPSNAP3B NIT2 NKX6-2 NME1 NME1-NME2 NME5 NOA1 NOAZFP NODAL NOL9 NOP2 NOTCH1 NOTCH2 NOTUM NPAP1 NPL NPLOC4 NPR3 NPRL2 NPTX2 NQO1 NQO2 NR1D2 NR1I3 NRN1 NRP2 NRSN1 NRXN1 NSDHL NSRP1 NT5C1A NT5DC2 NTAQ1 NUAK2 NUDT10 NUDT16 NUDT19 NUF2 NUP188 NUP210 NUSAP1 NWD1 NXN NXPH3 OBI1 OCEL1 OGFOD3 OLFM2 OLFML2B OPRK1 OR7D2 ORC1 OSBP OSBPL3 OSER1 OSGIN1 OSGIN2 OTUD1 OTUD3 OTUD4 OVCA2 P3H2 P4HA1 P4HA2 PABIR2 PABPC1L PACS2 PADI2 PAFAH2 PAIP2B PALLD PANK2 PAPPA2 PAQR3 PAQR9 PARP2 PARVA PAX7 PBK PBX1 PCBD2 PCBP1 PCCA PCDH19 PCDH20 PCDHA11 PCDHA9 PCDHB2 PCDHGA10 PCDHGA2 PCDHGA3 PCDHGA4 PCDHGA6 PCDHGB1 PCDHGB2 PCDHGB3 PCDHGB5 PCGF2 PCK2 PCLAF PCNA PCP4 PCP4L1 PCYT1B PDCD11 PDE10A PDE2A PDE4A PDE4DIP PDGFRA PDIA2 PDK1 PDLIM7 PDP2 PEA15 PELO PEPD PER1 PER2 PER3 PET117 PEX39 PFAS PFDN5 PGAP3 PGCKA1 PGGHG PGM5 PGRMC2 PHC2 PHC3 PHEX PHF1 PHF21B PHF3 PHGDH PHLDB2 PHOX2B PHYHIP PIBF1 PID1 PIEZO2 PIF1 PIK3AP1 PIK3CB PIK3IP1 PILRB PIM1 PIMREG PIP4P1 PIWIL2 PJA2 PKIA PKIB PKN3 PLA2G15 PLA2G4C PLAG1 PLAGL1 PLCB2 PLCD3 PLCD4 PLCL1 PLCXD2 PLD1 PLEC PLEKHA2 PLEKHA7 PLEKHF2 PLEKHG1 PLEKHG2 PLEKHG4B PLEKHH1 PLEKHO1 PLPP3 PLS3 PLTP PLXNA1 PLXNA3 PLXNA4 PLXNB1 PMAIP1 PMEPA1 PNKD PNPLA8 PNPO PNRC1 POC1A PODN PODXL POFUT1 POGLUT3 POLDIP3 POLE POLK POLQ POLR1A POLR1H POLR2C POLR2D POLR2J2 POLR3D POLR3H POP1 POPDC3 POSTN POU3F3 POU4F1 PPCDC PPDPF PPFIA3 PPFIA4 PPIG PPM1A PPP1CA PPP1R12C PPP1R13L PPP2R1B PPP4R1 PPTC7 PRDM12 PRDM16 PREPL PREX1 PRH1 PRIMA1 PRKCB PRKCE PRMT6 PRMT8 PROM1 PRR11 PRR22 PRR29 PRR36 PRR5 PRR5-ARHGAP8 PRRC1 PRRC2A PRRC2B PRSS23 PRTFDC1 PRTG PSAT1 PSEN2 PSKH1 PSMD5 PSME3 PSMG1 PSPH PSPN PSRC1 PSTPIP2 PTAR1 PTDSS1 PTGES3L PTGR1 PTGS1 PTP4A3 PTPN14 PTPN3 PTPRB PTPRU PUDP PURB PURG PUS7 PXDN PXK PYCR1 QRICH2 QSER1 QTGAL QTRT2 RAB21 RAB27B RAB30 RAB31 RAB33B RAB36 RAB39A RAB3A RAB40A RAD21 RAD51C RAD51D RAD54L RAI14 RALGAPA2 RALGPS2 RANBP17 RANGRF RAPGEF1 RAPGEF6 RASD2 RASSF1 RBBP7 RBFOX3 RBM12B RBM20 RBM3 RBM33 RBM47 RBMS1 RBMS3 RBP1 RCAN2 RCAN3 RCC2 RCN1 RDH16 REC8 RECQL4 REL RERE RFLNA RGMA RGPD5 RGPD6 RGS16 RGS2 RGS20 RGS4 RGS5 RHOB RHOBTB2 RHOF RICTOR RIMBP2 RIMBP3 RIMKLA RIMS1 RIOX2 RIPK1 RIPK4 RIT2 RLF RMC1 RNASE4 RNASEL RNASET2 RND1 RNF113A RNF125 RNF168 RNF207 RNF213 RNF39 RNF6 RNMT RORA RPAP1 RPAP2 RPL13 RPL13A RPL14 RPL15 RPL17 RPL18 RPL21 RPL22 RPL24 RPL26 RPL27A RPL28 RPL29 RPL30 RPL32 RPL34 RPL36 RPL7L1 RPL8 RPL9 RPS13 RPS15A RPS21 RPS23 RPS24 RPS25 RPS27 RPS27A RPS29 RPS3A RPS5 RPS6KA2 RPS6KA5 RPS9 RPSA RPTOR RRAGD RRAS RREB1 RRM2 RRM2B RRP1 RSL24D1 RSPH4A RTEL1 RTKN RTKN2 RTL1 RTL9 RUVBL1 RYBP RYR1 RYR3 S100B S1PR3 SACK1D SACK1G SAFB SAFB2 SALL1 SALL3 SALL4 SAMD15 SAMTOR SAPCD1 SARM1 SAT1 SATB2 SAXO2 SC5D SCARF1 SCD SCD5 SCLT1 SCML1 SCN9A SCPEP1 SCRIB SCUBE2 SCUBE3 SDC2 SDCBP2 SDK1 SDK2 SDR39U1 SELPLG SEPTIN10 SEPTIN11 SEPTIN9 SERF1B SERGEF SERPINB8 SERPINE1 SERPINF1 SERPING1 SERTM1 SESN2 SETD4 SEZ6 SFPQ SFRP2 SFT2D2 SFXN2 SFXN5 SGCZ SGK2 SGO1 SGPL1 SGPP1 SGPP2 SGSH SH2D3C SH2D4B SH2D5 SH3BP2 SH3BP4 SH3PXD2B SH3TC2 SHC3 SHCBP1 SHFL SHISA7 SHOC1 SHOC2 SHROOM1 SHROOM2 SHROOM3 SIAH3 SIK2 SIPA1L1 SIRT4 SIX4 SKA2 SKA3 SKIDA1 SLC12A7 SLC13A3 SLC16A1 SLC16A10 SLC16A3 SLC16A9 SLC17A7 SLC19A1 SLC1A5 SLC24A1 SLC24A3 SLC24A5 SLC25A10 SLC25A13 SLC25A24 SLC25A28 SLC25A30 SLC25A36 SLC27A4 SLC29A4 SLC2A1 SLC2A10 SLC2A11 SLC2A13 SLC2A3 SLC2A6 SLC30A10 SLC30A3 SLC35B1 SLC35D4 SLC35E2B SLC35F6 SLC38A1 SLC38A10 SLC38A7 SLC39A13 SLC3A1 SLC44A5 SLC45A3 SLC4A2 SLC4A3 SLC4A7 SLC5A3 SLC5A6 SLC6A9 SLC7A1 SLC7A11 SLC7A2 SLC7A3 SLC7A6 SLC8A1 SLC8A2 SLC9A8 SLCO1C1 SLITRK1 SLITRK5 SLITRK6 SLX4 SMAD3 SMAD6 SMAD9 SMARCA4 SMC2 SMC4 SMG5 SMOC1 SMS SMYD2 SNAP25 SNAPC2 SNRNP48 SNRPA1 SNTG1 SNX17 SNX3 SNX33 SOCS2 SORT1 SOX1 SOX21 SOX3 SOX5 SOX8 SOX9 SP8 SPAG5 SPAG6 SPARCL1 SPATA18 SPATA6 SPC24 SPDEF SPECC1 SPG7 SPHK1 SPHK2 SPHKAP SPMIP8 SPNS1 SPOCK2 SPOPL SPPL2B SPPL2C SPR SPRED1 SPRED3 SPRN SPRY2 SPRY3 SPRY4 SPRYD4 SPTSSB SPX SQLE SQSTM1 SRP54 SRRT SRSF3 SRSF7 SRXN1 SSH3 STAC2 STARD10 STARD4 STARD5 STK16 STK17A STK24 STK32A STMN4 STON1-GTF2A1L STPG1 STX16 SUCLG1 SULT1A1 SUSD5 SV2C SVIL SYAP1 SYCP2L SYDE1 SYF2 SYN3 SYNJ2 SYNM SYT17 SYT2 SZT2 TAC3 TACC3 TAF12 TAF1D TAF7 TAFA4 TANC1 TBC1D15 TBC1D16 TBC1D24 TBC1D31 TBCEL TBL1X TCEAL1 TCEAL2 TCF24 TCF3 TCP11L2 TCP11X2 TCTA TDRD3 TEAD1 TEF TELO2 TENM4 TENT4B TERF1 TERF2IP TESK2 TET1 TEX261 TFAP2A TFDP1 TFEB TGFB2 TGFBR1 TGIF2 TGOLN2 THAP1 THAP3 THBS1 THBS3 THEM4 THOC5 TICRR TIMP3 TIMP4 TINCR TJAP1 TJP1 TJP3 TK1 TK2 TKFC TKTL1 TLCD3B TLE1 TLL2 TLN2 TLR10 TLR6 TMC6 TMED7-TICAM2 TMEM123 TMEM130 TMEM131L TMEM140 TMEM14B TMEM154 TMEM158 TMEM167B TMEM17 TMEM181 TMEM187 TMEM200C TMEM213 TMEM225B TMEM230 TMEM255A TMEM256 TMEM269 TMEM35A TMEM42 TMEM74 TMEM80 TMEM81 TMEM87B TMEM94 TMEM98 TMF1 TMPRSS15 TNFAIP2 TNNI3K TNPO2 TNS3 TNXB TOB1 TOMM20 TOMM7 TONSL TOP2A TOP3B TOX2 TP53BP2 TP53I3 TP53RK TPBG TPCN2 TPH1 TPM4 TPRG1L TPX2 TRAF3IP3 TRAF5 TRAF6 TRAIP TRAK2 TRANK1 TRAPPC2B TRDMT1 TRIB3 TRIM23 TRIM24 TRIM45 TRIM56 TRIM66 TRIP10 TRIP13 TRIQK TRMT112 TROAP TRPA1 TRPM4 TRPV3 TSHZ2 TSLIG1 TSLIG3A TSPAN11 TSPAN12 TSPAN15 TSPAN7 TSPYL1 TTBK2 TTC14 TTC21B TTC32 TTC39A TTC9C TTF2 TTI2 TTK TTPAL TUBA4A TUBB2B TUBB6 TVP23A TXLNA TXLNB TXNDC16 TXNIP TXNRD1 TYMS UBA52 UBC UBE2C UBE2D4 UBE2Q1 UBR3 UBTD2 UEVLD UFL1 UGCG UHRF1 ULBP1 UNC119 UNC5C UNC5CL UPB1 UPF3A UPK3BL1 UQCC2 UQCC4 UQCRB URB1 UROS USP40 USP43 USP45 USP49 USP50 USP53 USP6 USPL1 UTP20 UXT VAC14 VAMP2 VANGL1 VARS2 VASH2 VCPIP1 VGF VKORC1 VMA12 VN1R1 VPS11 VPS37B VRK1 VSTM2B VSTM4 VWA2 VWC2L WARS1 WASHC2C WDR1 WDR19 WDR35 WDR62 WDR77 WDR81 WDR89 WDR91 WEE1 WEE2 WHRN WIZ WNT16 WNT3 WNT5A WRAP53 WSCD1 WWC1 XAB2 XK XPC XRCC2 XRCC3 XYLB YARS1 YES1 YIPF2 YIPF5 YOD1 YPEL2 YPEL3 YPEL4 YPEL5 ZACN ZBED4 ZBTB11 ZBTB40 ZBTB41 ZBTB43 ZBTB47 ZBTB5 ZBTB6 ZC3H4 ZC3H6 ZCCHC7 ZDHHC1 ZDHHC15 ZDHHC16 ZDHHC8 ZFAND1 ZFAND2B ZFC3H1 ZFHX4 ZFP37 ZFP90 ZFPL1 ZFYVE26 ZHX3 ZIC2 ZIC5 ZMAT1 ZMPSTE24 ZNF184 ZNF230 ZNF263 ZNF266 ZNF304 ZNF358 ZNF396 ZNF418 ZNF439 ZNF443 ZNF470 ZNF483 ZNF488 ZNF491 ZNF506 ZNF516 ZNF521 ZNF540 ZNF550 ZNF556 ZNF567 ZNF568 ZNF583 ZNF587B ZNF596 ZNF618 ZNF619 ZNF621 ZNF629 ZNF654 ZNF660 ZNF678 ZNF679 ZNF69 ZNF709 ZNF711 ZNF718 ZNF75A ZNF76 ZNF778 ZNF799 ZNF83 ZNF850 ZNRF3 ZSCAN29 ZUP1 ZWINT ZYG11A

Column: Table_1.XLSX-DE-mRNAs-TARDBP-DESeq2-p0_05-Unnamed_1
Genes (1079): ABCB9 ABCC9 ABCG4 ABHD3 ABHD8 ACKR4 ACOT9 ACSS3 ACVR1B ADAMTS17 ADAMTS20 ADAMTSL1 ADAP2 ADCK1 ADCY7 ADCYAP1 ADGRL3 ADM2 ADPRS ADRA1B AEBP2 AEN AGGF1 AGTR1 AJAP1 AKAP3 AKR1A1 AKR1E2 ALCAM ALDH7A1 ALDOC AMIGO2 AMZ2 ANKFN1 ANKRD18B ANKRD28 ANKRD29 ANKRD36 ANXA5 AP1G2 AP1S3 APH1A APH1B APOLD1 AQP3 AQP7B ARFGEF3 ARHGAP25 ARHGAP36 ARHGEF19 ARHGEF25 ARHGEF26 ARHGEF6 ARID5A ARL15 ASB13 ATF3 ATF5 ATG4C ATN1 ATOSA ATP2A3 ATP2B1 ATP2C1 ATP6V1E2 ATP8B3 ATXN2 AUTS2 B3GALNT1 B3GAT2 B3GNT2 B4GALNT4 BACH2 BBS10 BCAP29 BCAR3 BCAS1 BCHE BCL11B BCL2L2-PABPN1 BCL9L BEND4 BET1 BHLHE40 BICD1 BICDL1 BIVM-ERCC5 BMP6 BMPER BSN BTBD17 BTBD18 BTD BTN2A2 C1QL1 C1QTNF6 C1orf115 C2CD3 C2CD5 C3orf80 C4orf54 C5 CA14 CA2 CA3 CACNA1A CACNA1B CACNA1C CACNA2D3 CACNG5 CADM1 CADPS CADPS2 CALB1 CALCB CALCR CALHM5 CAMK2N2 CAP2 CAPN14 CARTPT CAVIN4 CBLB CBS CC2D2B CCBE1 CCDC122 CCDC141 CCDC180 CCDC39 CCDC81 CCDC82 CCDC88B CCND1 CCNL1 CCSER1 CD44 CD47 CD8A CDC25A CDH18 CDH9 CDKL4 CDKN1A CDRT4 CDYL2 CEBPG CENATAC CEP126 CFAP54 CHAC1 CHAT CHCHD2 CHM CHORDC1 CHRM2 CHRM5 CHST11 CHST15 CHST2 CHST3 CHST8 CHTF8 CLDN5 CLEC11A CLEC18C CLGN CLU CLYBL CNIH2 CNIH3 CNPY1 CNR1 CNTN3 COBL COL11A2 COL14A1 COL19A1 COL3A1 COXFA4L2 CP CPA2 CPB1 CPEB1 CPNE7 CPS1 CPSF6 CRACR2B CRB1 CRHBP CRPPA CRTAC1 CRYGS CRYL1 CSMD1 CSMD3 CSNK1G1 CTSC CTSL CUBN CXCR4 CYGB CYP2A6 CYP2E1 CYP2U1 CYP3A5 CYS1 CYSTM1 D2HGDH DAB1 DBH DBX2 DCBLD2 DCHS1 DCHS2 DDAH1 DDC DDIT3 DDIT4 DDR2 DEMA1 DHRS4L2 DIAPH2 DIPK2A DIRAS1 DIS3L DISC1 DLG2 DLGAP1 DLGAP2 DMGDH DNAH1 DNAH14 DNAH2 DNAJC22 DNAJC25-GNG10 DNHD1 DOC2B DOCK10 DOCK6 DPH5 DPH6 DTD2 DTX1 DUSP26 DUSP3 DUSP9 DZIP1L E2F5 EBF2 EBLN2 EFEMP2 EFNB1 EGFL7 EHBP1L1 ELFN1 ELFN2 EMSY EN2 ENHO ENTREP2 EP400 EPB41L2 EPDR1 EPHA2 EPHX2 ERBB4 ERC1 ERC2 ERFL ERLIN2 ESRRG ESYT3 ETV5 EXOSC6 EYA1 F2R F8A1 FAHD1 FAIM2 FAM107A FAM163B FAM43B FAM47E-STBD1 FAM89A FAR2 FASTKD4 FBF1 FBLN5 FBN1 FBRSL1 FBXO32 FERMT3 FHIP1A FIGNL2 FKBP11 FLCN FLNB FNBP4 FRAS1 FRMD4B FSIP2 FSTL5 FTL FUCA2 FUS GAA GADD45A GALK1 GALNT9 GALR1 GARIN2 GAS2L3 GATA2 GATM GCHFR GCLM GCNT3 GDF11 GDF15 GDF9 GDNF GEM GFRA1 GJA1 GJD2 GLB1L2 GLIPR1 GLIPR2 GLRA3 GLUL GLYCTK GNG11 GNG12 GNG7 GNPDA1 GOLGA8B GOLGA8N GP1BB GPC5 GPD2 GPM6B GPR12 GPR137B GPR156 GPR176 GPR180 GPR183 GPR26 GPR83 GPX7 GRB10 GREB1 GRIA1 GRIN2B GRIN3A GRIP1 GRM5 GRM6 GRM7 H1-5 H2AC13 H2AC14 H2AC16 H2BC13 H2BC14 H2BC6 H3C1 H3C11 H4C1 H4C4 HACL1 HAX1 HDAC4 HECTD4 HERC5 HERC6 HEXIM2 HGD HHAT HIP1R HKDC1 HLA-A HLA-C HLA-DMA HMCN2 HMGCL HMGCLL1 HMGN4 HMOX1 HMX1 HNF4G HOXB3 HOXB4 HOXB5 HOXC4 HPS1 HRH3 HS3ST1 HS3ST3A1 HS3ST3B1 HSPA1B HSPA2 HSPA6 HSPB1 HTATIP2 HYAL1 HYLS1 IAPP IDNK IFI6 IFIT2 IGLON5 IGSF1 IGSF9B IKBKE IKZF4 IL18BP INKA2 INSYN1 IRAK1 IRF2BP2 ISG15 ITFG2 ITGA6 ITGB8 ITPR1 ITPRIP JAKMIP1 JUN KALRN KAT2A KBTBD11 KCNB2 KCNC1 KCNC4 KCNF1 KCNH3 KCNH8 KCNIP3 KCNJ2 KCTD18 KCTD6 KHDC1 KIF17 KIF7 KITLG KLF15 KLHDC8A KLHL12 KLHL24 KLHL3 KMT2A KMT2D KMT5B KSR2 L3MBTL3 L3MBTL4 LACC1 LAMA2 LAMA3 LAMA4 LAMP3 LAMP5 LARP6 LCTL LEF1 LETMD1 LFNG LGI1 LHX1 LHX2 LIN7A LIPG LMO3 LMX1B LNX1 LRBA LRRC10B LRRC34 LRRC4B LRRCC1 LRRN1 LRRTM3 LRTM1 LY6E LY6H LYPD1 LYPLAL1 MAFG MAP3K13 MAP6D1 MAP7D2 MBD6 MCAM MCF2 MCF2L2 MCHR1 MDGA2 ME3 MED13L MEF2C MEGF11 MERTK MEST METTL23 MGAT4C MIF4GD MINDY1 MKI67 MKX MLF1 MLH3 MME MOCOS MOSPD1 MOSPD2 MPEG1 MPPED1 MPPED2 MPZL3 MRPL58 MSX2 MT-ATP8 MT-CYB MT-ND1 MT-ND2 MT-ND3 MT-ND4L MT-ND5 MT-ND6 MT2A MTLN MUC5B MVK MYADML2 MYBPC1 MYG1 MYO16 MYO7A NAALAD2 NABP1 NACC2 NARS1 NAV2 NBEAL2 NCAM1 NCAM2 NCK2 NDNF NDRG1 NDST4 NDUFA9 NEB NEDD9 NEK10 NENF NFKBID NGEF NGFR NIBAN1 NIPAL3 NKD2 NMB NMBR NNAT NOD2 NOVA1 NPEPL1 NPFF NPIPA5 NPIPB12 NPIPB4 NPL NQO1 NR4A2 NRAS NRIP2 NRN1 NRXN2 NRXN3 NTM NTS NUAK2 NUP160 NUTM2F NXPH2 NXPH4 NYNRIN OCLN OGG1 OLFM1 ONECUT1 ONECUT2 OPCML OPTN OR10A2 OR2AG1 OR2AG2 OR6A2 OSGIN1 OSGIN2 OSMR OTP OXLD1 P2RX3 P3H3 PABPC5 PACC1 PACSIN3 PAFAH2 PALD1 PAMR1 PAQR6 PARP14 PARP6 PATE4 PCDH15 PCDH19 PCDH20 PCDH9 PCDHA11 PCDHA13 PCDHA2 PCDHA6 PCDHB13 PCDHB15 PCDHB2 PCDHGA1 PCDHGA10 PCDHGA6 PCDHGA7 PCDHGA8 PCDHGA9 PCDHGB5 PCDHGB6 PCK2 PCP4 PCSK6 PCYT1B PDE10A PDE3A PDE4A PDGFRA PDLIM3 PDZD7 PDZRN3 PDZRN4 PEA15 PEX5L PEX6 PGA3 PGBD4 PHETA1 PHF24 PHGDH PHLDA3 PHLDB1 PHLDB2 PHOX2B PIANP PILRA PILRB PIPOX PJA1 PKDREJ PKHD1 PKIB PKNOX2 PKP2 PLAG1 PLBD2 PLCD3 PLCE1 PLCH1 PLCH2 PLCXD2 PLD1 PLEKHA5 PLEKHF2 PLEKHG3 PLEKHG4B PLEKHH2 PLEKHO2 PLGLB2 PLN PLOD2 PLP1 PLPP3 PLPP4 PLPP7 PLS3 PMEL PNMT PNPLA2 POC1B-GALNT4 PODN POLE POSTN POTEE POTEI POU4F1 PPARD PPM1L PPP1R3C PPP2R2C PPP2R5A PPP4R4 PRDM6 PRH1 PRH2 PRICKLE1 PRKAB2 PRKD3 PROB1 PRPH PRPH2 PRR36 PRR4 PRR5-ARHGAP8 PRRT3 PRXL2C PSAT1 PSMD10 PSMG3 PSPH PSTPIP2 PTGFR PTGR1 PTGS1 PTPMT1 PTPN23 PTPN5 PTPRD PTPRF PTPRG PTPRJ PXK PXMP4 PYCR1 QSER1 RAB29 RAB31 RAB33A RAB6D RAB7B RARB RASAL1 RASSF10 RASSF9 RBFOX3 RBM14-RBM4 RBM47 RBM7 RBMS3 RBP1 RECQL5 RENBP RET RFESD RGCC RGPD3 RGS3 RGS4 RGS8 RHOC RIC8B RIMBP2 RIMBP3 RIMBP3B RIOX2 RIPOR3 RIT1 RMC1 RNASEL RNF182 ROBO2 RPL39 RPP25 RPRM RRAGC RRM2B RSAD1 RTL1 RTN4RL2 S100B S1PR1 S1PR3 SACK1G SACM1L SALL3 SAMD10 SAXO2 SBF2 SCAND3 SCML4 SCN8A SCP2 SCRT2 SDCBP SDE2 SDK1 SEPHS2 SEPTIN5 SERF1A SERF1B SERGEF SERPINA10 SERPINF1 SERTAD1 SERTM2 SESN2 SETD1B SEZ6 SEZ6L SFT2D2 SFXN4 SGK3 SH3TC2 SHANK2 SHFL SHISA9 SHISAL1 SHROOM4 SIM2 SKIDA1 SLC10A7 SLC16A1 SLC16A6 SLC18A1 SLC18A3 SLC1A5 SLC1A6 SLC1A7 SLC24A2 SLC25A27 SLC25A36 SLC27A3 SLC29A3 SLC29A4 SLC2A10 SLC30A10 SLC35D4 SLC35F6 SLC39A11 SLC39A14 SLC40A1 SLC41A1 SLC45A2 SLC45A3 SLC4A7 SLC4A8 SLC51A SLC5A12 SLC5A8 SLC60A1 SLC6A5 SLC6A6 SLC71A1 SLC7A3 SLC7A4 SLC7A8 SLC9A9 SLCO1B1 SLCO1C1 SLIT1 SLIT2 SMIM10L2A SMIM20 SMIM30 SMIM32 SMN2 SMOC2 SMTNL1 SNURF SNX25 SNX8 SOBP SORCS2 SOX1 SOX2 SOX8 SPATA18 SPATA20 SPATA31G1 SPATA6L SPATS2 SPCS2 SPHKAP SPMIP5 SPP1 SPTSSB SQSTM1 SRGAP1 SRGAP3 SSPN SSTR3 SSUH2 STAT6 STON1-GTF2A1L STPG1 STRADB STRIP2 STT3B STUM STX16 STXBP5L STXBP6 SV2B SVOP SYCP3 SYN3 SYNDIG1 SYT17 SYT7 SYVN1 TAC3 TACR1 TAF1B TAF9B TAGLN TAMM41 TANC1 TAP2 TAS2R14 TAS2R30 TAS2R46 TBC1D15 TCEAL3 TCEAL7 TCF24 TCF7 TECTA TENT5A TGFA TGFB2 THBS2 THSD4 THSD7A THY1 TKTL1 TLN2 TLR5 TLX1 TMCC2 TMEM101 TMEM121 TMEM132B TMEM138 TMEM163 TMEM178A TMEM185B TMEM187 TMEM191B TMEM200A TMEM200C TMEM26 TMEM267 TMEM74B TMEM9 TMPRSS15 TMTC2 TNFAIP3 TNFRSF1A TNIK TOP2B TP53BP2 TPBG TPRG1 TRANK1 TRAPPC3L TRDN TRHDE TRIB3 TRIL TRIM45 TRIM71 TROAP TRPC4 TSC22D3 TSEN15 TSHZ2 TSPAN15 TSPAN33 TSPO TSSK4 TTLL9 TTYH1 TTYH2 TUBB4A TUBB8 TUSC1 TWIST2 TXNRD1 TYMP TYRO3 TYSND1 TYW1B UBP1 UBXN2A UCP3 UGT2B4 UNC5B UNC5C UNC5D UNCX UROD USP15 USP4 USP44 UTS2B VGF VIPR2 VN1R1 VSIG10L2 VSTM2L VSTM4 VSTM5 VWA1 VWA5B2 VWDE WDR31 WDR72 WHAMM WIPI1 WNK2 WNT5A WNT7B WSCD1 WSCD2 XK XNDC1N YAF2 YBX2 YES1 YPEL4 YRDC ZBBX ZBED3 ZBTB20 ZBTB7B ZFC3H1 ZFHX4 ZFPM2 ZIC2 ZIC3 ZIC5 ZNF132 ZNF154 ZNF185 ZNF215 ZNF225 ZNF234 ZNF28 ZNF396 ZNF439 ZNF442 ZNF454 ZNF467 ZNF506 ZNF516 ZNF528 ZNF534 ZNF585A ZNF596 ZNF605 ZNF619 ZNF654 ZNF658 ZNF660 ZNF671 ZNF730 ZNF761 ZNF765 ZNF77 ZNF829 ZNF852 ZNF878 ZNF880

Column: Table_2.XLSX-SOD1-combine-miRNA-mRNAs-Exp_Db-Unnamed_19; Table_2.XLSX-SOD1-combine-miRNA-mRNAs-Exp_Db-Unnamed_20; Table_2.XLSX-SOD1-combine-miRNA-mRNAs-Exp_Db-Unnamed_31; Table_2.XLSX-SOD1-136_common_targets-SOD1_Gene_name_136
Genes (136): ABCC10 ACAD9 AGO1 AJUBA AP4S1 ARHGAP11A ARHGEF2 ASNS AVEN BDNF BRCA1 C19orf12 C1orf198 C1orf226 CDC6 CDK6 CENPV CHAC2 CHAF1A CHDH CHKA CLGN CTNS CTSC CYP20A1 CYP27C1 CYP7B1 DIAPH2 DLX1 DRAM1 DUSP6 E2F7 EFNB2 EGR1 ELOVL7 EPHA2 ESYT1 EVA1A EXOSC6 FAHD1 FAM111B FAM221A FGF2 FOXRED2 FRMD8 FZD2 GCLM GCNT3 GLIS3 H6PD HHAT IGDCC4 IGF2BP1 IGFBP3 ITGA6 ITPRIPL2 KLHDC8A LACTB2 LAMC1 LAMP1 LDLRAD3 LSS MAFG MAVS MDM2 METRNL MICALL1 MRPS18A MSI1 MTHFD2 NCOA5 NME1 NOL9 NOP2 NOTCH1 NUAK2 ORC1 OSGIN1 PCDHGA3 PFAS PGCKA1 PLEKHO1 PMAIP1 POC1A POLR2D PRTG PUS7 RBBP7 RNF213 RPL7L1 RTKN2 SACK1G SERPINE1 SESN2 SFRP2 SFT2D2 SGPL1 SH3BP4 SIK2 SKA2 SLC16A1 SLC1A5 SLC38A1 SLC38A7 SLC4A2 SLC7A11 SLC7A2 SMOC1 SOX5 SPHK1 SPRED3 SPRY4 SRXN1 STK17A TMEM123 TNS3 TP53RK TPM4 TRIB3 TRIM56 TVP23A UBE2C UHRF1 VMA12 VPS11 VPS37B WDR77 WEE1 YES1 ZBTB40 ZFP90 ZIC2 ZNF470 ZNF711 ZNF850 ZSCAN29

Column: Table_2.XLSX-TDP-combine-miRNA-mRNAs-Exp_Db-Unnamed_19; Table_2.XLSX-TDP-combine-miRNA-mRNAs-Exp_Db-Unnamed_20; Table_2.XLSX-TDP-combine-miRNA-mRNAs-Exp_Db-Unnamed_31; Table_2.XLSX-TDP-70_common_targets-TARDBP_Gene_name_70
Genes (70): ADRA1B ATF3 BBS10 BCL11B BHLHE40 BTN2A2 CA2 CDKN1A CHM CHST3 CLGN CPEB1 CRHBP CSMD1 DDIT3 DIAPH2 DUSP3 EPHA2 EXOSC6 FAHD1 FASTKD4 GADD45A GCLM GCNT3 GDF15 GEM GNPDA1 HERC5 HHAT HMOX1 HSPA1B HSPA6 HSPB1 HTATIP2 IGSF1 IRF2BP2 ITGA6 JUN KLHDC8A L3MBTL3 MAFG MEST METTL23 NUAK2 OSGIN1 OXLD1 PHLDA3 RAB33A RIT1 RRAGC SACK1G SEPHS2 SERTAD1 SESN2 SFT2D2 SLC16A1 SLC16A6 SLC1A5 TMEM101 TRIB3 TSPAN33 TUSC1 UROD WHAMM YES1 ZIC2 ZNF28 ZNF658 ZNF878 ZNF880

Column: Table_3.XLSX-GO_Molecular_Function_SOD1-Genes
Genes (59): ABCC10 ACAD9 ARHGAP11A ARHGEF2 BRCA1 CDK6 CHAF1A CTNS CTSC CYP27C1 CYP7B1 DUSP6 EFNB2 EGR1 ELOVL7 EPHA2 ESYT1 EXOSC6 FAHD1 FGF2 FOXRED2 FZD2 GCLM GCNT3 H6PD HHAT IGF2BP1 IGFBP3 LACTB2 MAVS MDM2 METRNL MICALL1 MRPS18A MTHFD2 NME1 PFAS PUS7 SERPINE1 SESN2 SGPL1 SH3BP4 SIK2 SLC16A1 SLC1A5 SLC38A1 SLC38A7 SLC4A2 SLC7A11 SLC7A2 SPHK1 SPRY4 TPM4 TRIB3 UBE2C UHRF1 VPS11 YES1 ZIC2

Column: Table_3.XLSX-GO_Cellular_Component_TARDBP-Genes
Genes (19): ADRA1B BCL11B CDKN1A CRHBP DIAPH2 EPHA2 EXOSC6 GDF15 GEM HMOX1 HSPA1B HSPA6 HSPB1 JUN RRAGC SLC16A1 TSPAN33 WHAMM YES1
